Paper: PMC10728741
Gene lists read by software from the paper's tables and supplementary files (Rummagene). Names were converted to human gene symbols, whatever the organism studied; row order is not kept.

Column: ArchRheumatol-2023-38-521.nxml--Unnamed_0
Caption: Baseline correlations of markers of inflammation and clinical outcomesESRCRPTNF-αIL-1IL-6IL-17VAS: Visual Analog Scale of pain intensity; TLKS: The Tegner Lysholm Knee Scoring Scale; W: The Western Ontario and McMaster Universities Arthritis Index; SF-36: 36-Item Short Form Survey Health Survey; PCS: Physical composite score; MCS: Mental composite score; ESR: Erythrocyte sedimentation rate; CRP: C-reactive protein; TNF-α: Tumor necrosis factor alpha; IL: Interleukin; * -<0.05; ** <0.01.
Genes (5): IL17A IL6 IL1B ESR1 CRP
